Paper: PMC12650091
Gene lists read by software from the paper's tables and supplementary files (Rummagene). Names were converted to human gene symbols, whatever the organism studied; row order is not kept.

Column: biomedicines-13-02608.nxml-Table_3-Cytokine
Genes (7): IL13 IL17A IL7 IL2 IL6 OSM IL10
